Paper: PMC6708143
Gene lists read by software from the paper's tables and supplementary files (Rummagene). Names were converted to human gene symbols, whatever the organism studied; row order is not kept.

Column: 13059_2019_1786_MOESM4_ESM.xlsx-DE-M10-overlap-Unnamed_1
Caption: when comparing between newborn (0-day) and 1W calves (36) and 1W and 3W calves (1**4**)  An excel file containing differentially express transcripts among different age groups and their functions. (XLSX 102 kb)
Genes (977): LIMCH1, GTF3C6, TMEM43, ADK, D2HGDH, NDUFB3, CCDC17, DHX30, KIF7, MAPK7, ALG14, ME1, BPNT1, PPCDC, EVC2, OPTC, CLDN23, UQCRQ, VPS25, PLEKHA6, REV1, PAXBP1, ZCCHC8, POLR2C, BDH2, SULF2, URAD, LRRN2, PDK3, SLC39A11, COPS6, SCARF2, GSR, RPS3, RET, PIGL, SIAH1, ZFP1, ETFDH, HIVEP1, RPL28, ECE1, NUP107, LGALS4, HOGA1, HDDC3, SPATA20, FAR1, NDUFB10, ADRB3, MAP4K5, TMEM160, TST, DNAJC4, BRD9, RAE1, TMEM156, ZNF165, DCTN3, ACO1, COX5B, MTSS1, NDUFAB1, RIPOR1, ZNF197, RHBDD1, CFD, MMRN2, COQ5, HIBCH, MTHFD1, CYP3A5, MZF1, STARD7, SLC2A11, DVL1, RPLP0, MYL9, PDCD7, ZBED5, TPMT, NHERF4, PATZ1, RAB42, CES5A, KCNT1, FH, EPS15L1, MGST1, GATM, PLK2, CXADR, ACADSB, NLGN2, SUCLG1, KLHL29, METTL27, PNPO, UQCRC1, DVL3, TMEM158, DLST, P2RY1, ZBTB18, RPL13A, DOCK9, IFNLR1, UQCC5, DDHD2, ZNF397, NDUFA13, DNASE2, BRPF1, TMEM70, POC1A, RAD51B, COMTD1, NAF1, COX6B1, KMT5A, IGFBP5, GLS2, GHITM, COQ2, RNF181, MMP27, AK1, QRICH2, IRF2BP2, TMEM141, ATP1B3, CASP8, KRT19, DLGAP4, ACSF2, MECR, SDHA, DHX57, MALT1, TUBGCP2, GOLGA2, ATP5MC1, HDAC7, DHRS4, PDZD11, ATP5MC2, SRI, CMBL, GTF3C1, MANSC4, CLYBL, MT1E, MRPL2, ST6GALNAC2, COLQ, PRKCI, CDK5R1, APEX2, PPWD1, GATD3, MRPL24, CREG2, CASS4, TRIM65, TGS1, ACSF3, MYO5B, ALKBH7, C4orf33, EBP, FAM110D, SDHB, ART3, ABHD17C, MRPL14, PSD3, MED10, TKT, RICTOR, PAFAH2, NRF1, GET3, ABCB6, IMPA2, RAI1, WASHC3, IQSEC1, ADGRL1, YES1, COX5A, AFAP1L2, PIR, PTGR3, SPINT2, BCKDHA, TRANK1, ROBO2, VEGFC, CRYL1, B4GALT6, CES1, RAMP3, RYR1, ZNF365, SAFB, HOXB9, RGN, SP7, C1QTNF12, ECHS1, SUMO3, NDUFB7, MSX1, RPS2, WIZ, COG1, SEL1L3, FAM117B, SAMM50, RNF8, STIM2, SIRT6, SSR2, SERPINB10, DORIP1, XYLB, CHCHD3, NDUFA10, SELENOW, ETFB, CSAD, HSD17B10, GSS, GAPDH, ADH6, ANTKMT, PLLP, CMC1, PRPF6, MLYCD, ADCY6, TMEM182, ASH2L, UBXN11, GALC, HOXA7, MAP3K15, RPUSD1, IARS2, CREG1, PSMC6, FUCA1, RPL39, HOXA6, ANKRD39, PEX3, LIPK, NIPAL2, PDE6G, AVIL, GARIN1A, CDHR4, MRPS15, ACTR8, CISD3, TM7SF2, ATP5PO, ARHGEF10L, NDUFS3, ZNF268, POLR2D, MYL6B, CAMK2N2, PHB1, PRPF40B, SIL1, MIF4GD, FAM3D, AQP6, CDV3, AS3MT, EXOC2, TOMM22, TMEM256, NICN1, AURKC, SULT1C4, MAPK8IP2, DTX1, CTBP2, SLC35A3, SELENOM, MT-ATP8, MAST1, SLC25A30, ZSCAN26, KASH5, IDH3A, PIK3R4, UGT2B10, UBE2E3, IFITM3, TUFM, HDC, SH3BGRL2, SLC6A4, MAST2, ART1, DDX42, ZNF18, MAL2, TMEM72, MRM2, BMP5, RANBP3, SAR1A, ME2, TCEA3, GCLM, GATB, B2M, ACTR5, MYOZ1, ZNF445, ELP2, ECHDC1, TNNI3, PCBP4, EFNB2, MYH7B, RPLP2, TGDS, CHMP2B, TSPYL2, ZNF354A, RAC3, AK2, AVPR1A, TFPI2, HPGD, RNF112, CYB5A, ACSL3, DGKH, MED14, CASC3, SYT5, HEATR4, SULT1B1, CCDC167, U2AF2, GSTM2, GABPB2, SEMA4F, STAT5A, SLC16A1, ALG1, CNNM4, SART3, NIPSNAP1, ACADS, ATP5IF1, TUBB2B, UQCRFS1, CIRBP, HSPA12B, COMMD9, SPICE1, CAT, MRPS7, GNAZ, SCARA3, RPL29, MMUT, URGCP, CDK5, PRKN, PIM1, DLG4, ZNF239, TRAPPC6B, MASP2, GJA1, ATP5MJ, TMEM8B, UROD, NDUFAF2, TTC9B, PANK4, TCF7, CBR1, SMAD6, RPL7A, SLC4A3, ZNF572, DHRS12, CCDC102A, CTNNAL1, TMEM253, CD1A, AIFM1, TLNRD1, MMAA, RAB37, FBXO38, KCNK7, PNISR, COPE, OSTF1, PHYH, TRAPPC2L, RASGEF1A, MT-CO2, MGST3, TUSC1, ACKR3, GAMT, NDUFV1, CPNE7, TIAM2, SLC11A2, MGRN1, CCT3, MRPS30, RBKS, GABBR2, BRD2, DENND4A, COQ6, PPA1, CLASP2, WFDC3, CAMK2B, CLCA2, IQGAP2, CALR3, MMP15, LAMTOR1, CPT2, PKIA, NRIP2, RPL23, S100A4, ANKRD45, NGEF, SEMA3G, RB1, NFX1, GSTM4, SLC10A1, PCK2, MAPK8IP3, SERHL2, MPST, COMMD4, NYAP2, FABP5, SLC2A8, TP53BP2, CBR3, AKR1A1, MAP6D1, SFRP1, TKFC, HSPA9, LTBR, NKAPL, IL12RB2, HMGCL, SLC4A9, PSMD11, PKD1, BCKDK, UBAC2, FAM162A, MTG2, OVCA2, ZNF551, GBA3, SHMT1, GSTK1, CLK1, SLC4A7, STIMATE, PHB2, CLPP, TAF15, CCDC66, PHF2, UGT8, HPRT1, GFM1, NDUFB9, IL20RB, NDUFS8, TUBGCP3, FITM2, AIFM2, STXBP2, NDUFA9, ENSA, THAP4, PDE6C, WDR83OS, MED27, CUL1, DPAGT1, SOX18, KYNU, PTDSS1, LRRK1, SEMA4C, UTP6, CIAO2B, MT-ND6, LMO1, KRT35, BCAS1, UAP1, VPS52, COX4I1, MRPL46, RNF170, CYP4F2, IMPDH1, OSBPL9, SUCLG2, HES2, SNN, MRS2, BCL2L2, DIPK1B, MT-ND4L, ADH5, SUGP2, KANSL2, DECR1, MT-ND2, RPSA, NAT1, SLC17A7, IDH3B, UGDH, TOM1, RPS15, FRRS1, DUSP22, ACADL, IRF6, ADAM33, ESD, ARHGEF11, SKI, RPL27, CA1, CIZ1, RPS9, CDK4, PLP2, BSG, TSFM, HOXC5, GRAMD2B, NMRAL1, RWDD3, FBXW9, AFMID, RPS10, LCMT1, DRC12, SDR42E1, PHOX2B, RNPS1, RGS4, HRC, SUGCT, UQCR10, SPIN2A, EML2, PSMD7, RPS11, SHLD2, AOC3, ZNF16, ACTRT3, KCNJ15, SLC26A11, DLGAP1, SWSAP1, MAP3K14, NDUFA7, MAOA, FBXL2, PPARG, LYRM7, ETHE1, MTHFSD, PCCA, MT-ND4, RBM5, BCAT2, NFKBIL1, GAB1, TIRAP, STOML2, ALPL, LAMP2, ELOVL3, OAT, MCM3AP, GRHL2, NUP133, GSK3B, SLC25A6, ARHGAP4, ABHD12, E4F1, HMG20B, RPS7, FAM219A, ABHD11, USP42, ACAA2, DOCK8, AKR1C3, IFRD1, TMEM278, HNRNPM, TMEM25, CUTA, TMEM45A, NEURL1B, SYN3, BHLHE41, TTLL3, MKRN1, NDUFC2, SIRT3, USP21, ZNF346, NEDD4L, EXOSC3, MT-ND1, TUB, ACOT2, CHRDL2, PARG, LDHD, GGH, MRPL12, DHRS13, TRAPPC5, HCCS, NDUFS2, YEATS2, DDT, TXN2, GPSM1, NUDT13, GMEB1, HSD17B13, NLRX1, GANC, MAPK13, MINDY3, STAT5B, SLC25A3, RNF157, POGZ, MAP7D1, FAM184B, SPAG8, UGT1A1, CLSTN3, EDC4, HADHB, TMX2, MRPS18B, NT5C2, ERAP2, ZZZ3, CISD1, TMEM51, PRR19, HDDC2, SLC39A6, SORL1, ANXA8, MRPS16, TMEM184A, SLC2A4RG, PPA2, AADAT, AGTRAP, GPT, SUOX, CD3G, TARBP2, PCCB, CDON, ALDH1A1, COA3, VWA8, TUBA8, TSLIG3B, DHRS7, MTA3, CYP4F3, ZSCAN12, RBP1, TMEM208, MIEN1, NDUFS1, RPL13, CYB561A3, SYNGR1, MAGIX, GCHFR, MGAT5B, SLC27A2, TLR5, NDUFS7, RBP2, ACVR2A, SREK1, APEH, RDH5, NT5E, UCKL1, CHCHD10, PPP1R3B, APOL3, FAU, RBM6, IRAG2, STK39, COQ9, BCAS3, TMT1A, PRDX3, CCN4, PALMD, KLF7, TSPAN4, AMACR, GBA2, PIN1, NUDT14, MTA1, LRRC51, SLC45A4, MPC1, MT-ATP6, CCDC158, GLYCTK, TMEM126A, KANK1, IP6K2, IPO9, DHRS11, CCNJ, ALDH2, FBXL12, GREB1, NUDC, CLK4, AK5, FLCN, MAML3, COX6A1, ZNF532, MT-ND5, PECR, PRDX5, GALK2, STK17B, HADH, SLC25A40, ZKSCAN4, MRPS35, ATP5F1C, SLC25A21, OLFM2, INVS, BACH1, WNT6, FJX1, KPTN, CDCA7L, LY6G6C, ATP5F1D, CYC1, ANO1, MRPS22, PSMC2, LONP2, NDUFA8, PIGV, FBP2, MRPL58, AJM1, HTRA2, MOK, NHERF1, ABHD14B, DGAT2L6, NDUFAF3, FANK1, FER1L6, TRAFD1, CCDC125, IDI1, MRPL39, ARRB1, GSTA2, BCKDHB, MT-CYB, DOK6, ZNF202, DPCD, EIF3K, THNSL2, CES2, CCDC157, BEND7, GDI1, PDHB, IDH1, RPLP1, CNTFR, FAM8A1, COL4A6, ALDH4A1, RMDN1, RBM19, ERP44, OGT, EPOR, SEMA3B, CYP2C18, ZNF37A, NOP53, POLDIP2, MTNAP1, MT-CO3, SLC46A3, MAP3K10, BAAT, HSDL2, SQOR, CBR4, SSU72, UCHL3, PPP2R3B, ZNF529, SF3B1, ACAT1, ZFC3H1, MTX1, IPMK, GPR160, TMPRSS11E, SHPK, CREB3L3, CCL5, MT-ND3, REXO2, IFI44L, ANAPC11, AHCY, TNFAIP2, ABCC1, ECH1, ROBO1, IVD, RPL31, DMTN, P2RX3, HMGCS2, FXYD3, TIMM17B, MNMIP1, HRH1, GAL3ST2, UNG, ZNF677, EEF1AKMT3, RELB, MT-CO1, ATP5F1B, PSMG4, KCTD21, PNN, MICU2, THNSL1, OTUD3, PTGS2, BCAP31, EEF1D, OXSM, MRPS34, CROT, BDH1, ZNF212, CCDC77, GADD45G, MBD2, IMMT, NUDT16, LAMA5, TENT4B, HINT2, CELF6, TPRG1L, BLVRB, H2AJ, GABBR1, ENDOG, SUPT7L, EIF3G, ETFA, ZSWIM3, ANKRD10, TRAPPC1, ADAMTS10, POP7, SLC7A6, ACACA, HEATR5A, UNC45A, CD320, PCID2, UBAC1, DMTF1, NCOA5, AKR1C4, PRSS35, PSENEN, ZNF214, MUS81, PRRT2, SORD, PTGR1, RIPPLY3, DDC, ZBTB9, SYNGAP1, UXT, MRPS33, HMGXB4, NAXE, ZNF142, AQP5, TBX3, PODNL1, COX15, SLC25A11, SELENBP1, MIB2, RBP4, ECI1, MRPL38, CA4, ODC1, BMP7, MMP17, SHB, BAZ1B, RPS5, PTP4A3, COX20, TNFSF9, E2F5, RPRD1A, SCGB1C1, TBC1D24, ZC3H8

Column: 13059_2019_1786_MOESM5_ESM.xlsx-R8-predicted-targets-Symbol
Caption: (~ 96%) were expressed in the rumen tissue transcriptome of the present study. Moreover, 2**5**  An excel file containing miRNAs co-expressed in R7 and R8 miRNA-modules and their predicted target. (XLSX 177 kb)
Genes (2437): SPI1, ZFX, TTC9C, UBE2V1, C20orf96, NCLN, ABLIM3, IRAG1, MFAP2, FAHD1, PITX3, POLR2C, PRKAR2A, DHCR7, NDUFS6, FA2H, TACC3, GINS1, PALS1, CPTP, RBM18, MTSS1, DUS3L, KANSL2, HEYL, OSGEPL1, TMEM186, SPACA4, LY6D, GAPDHS, IBA57, SPSB2, SKA3, SELENOW, SSH3, GRB10, POMT1, PLA2G2F, PCGF5, FAM110D, FAM117B, PRP4K, CREBL2, PEAR1, PRPS1, TICAM2, HSPA4, TIPE1, SERPINB9, LDHA, WDR3, WDR81, LRRK1, PLVAP, PTPN7, CTPS2, GSTA4, INPPL1, P2RX4, DPF2, COL6A1, SF3A1, CAPN5, TSPAN2, LIX1, TNS1, PDE8A, EIF2S1, GIGYF2, CCDC91, PTCH2, DAAM2, EML4, LFNG, RNF144B, DOK5, FBXW9, IER2, ADAMTS1, LRRC10B, KLHL18, FXYD5, SNX12, CYP2U1, CDC42EP4, FDX1, BCL7B, PFKFB3, RAB8A, GALNT16, COTL1, ALG12, SIKE1, HAUS8, ARHGAP29, AEBP1, SYK, PLD3, PRPF38A, PLIN3, HARS2, TBC1D14, KCNE4, ARHGEF40, KCTD10, TOE1, MAB21L4, ANKRD27, YPEL1, RDX, AK3, SAMD12, INTS4, PLCD3, CCDC117, MAPK3, FNBP1L, DCPS, DDX47, CDH15, CHMP6, CBY1, URM1, PLPPR2, GATB, PIPOX, PIEZO2, BOK, WWP2, FBXW2, CAPS, ECHS1, DGKB, CYREN, VPS18, MRPS34, LYSET, SWI5, RHOQ, SCN4B, ZNF200, DRD2, HDHD2, IL2RA, XKR8, ANXA5, ZNF133, SLC25A19, PGAP2, CSRP1, GADL1, BCL2L14, PLA2G4F, ABCD1, SMIM12, ELOA, POLR2M, RGS1, SPPL3, RPRD1A, PEX10, GINS3, RBM27, PTGER4, MRPS21, ZFAND2B, KLHL21, DEF6, MAPT, H2AC25, FGD6, ACTR2, LNP1, PLS3, YWHAB, OSBP, RNF25, DIP2B, TMEM229B, DPH6, ALG11, PLEKHG4, AKAP6, SFRP5, GNAT1, HPDL, PCP4L1, VARS2, RDH13, CDK18, SEMA4F, COG5, POLDIP2, PTCD2, PPM1K, STAT2, NISCH, CHTF8, STK40, TFF3, SEZ6, APBB3, CSTF1, WDR89, AKIP1, CPN2, LELP1, MCRS1, GFAP, ISOC2, TBC1D22B, PLA2G12A, NUDT7, RAX2, ZNF829, HES5, NAB1, KIAA0319L, BRAF, LYRM9, CERS2, PEX11A, FKRP, PLAU, RNF149, RAB37, BRMS1, PSMG3, TCTA, RHPN2, PDGFRB, WNT11, CXCL2, KIAA1671, CYP2R1, DGKQ, DET1, OVOL1, RUNDC3B, NEIL1, ENDOU, HOOK3, PPP1R3F, LARS2, LY6H, RAB6B, VMAC, RPA2, NUP58, STK38, OS9, S1PR2, IL1A, FEM1A, VWA3B, IL10RB, SH2B3, GATM, MBD6, TIE1, SIGLEC10, TGFBR2, TLE3, LY6G6D, FANCI, HPCA, HCFC2, TMEM44, FBXO21, USP12, HLX, SEC31B, EFNB2, FHIP1A, SLC25A34, ZCCHC7, AP1S1, GGA1, GPX3, ZSCAN2, STX6, FAM193B, ITK, MAP6, CSF3, FOLR2, CHP2, MYO1C, WNT2B, SART1, WASHC1, LBH, AP3M2, TNNI3, BIN1, SPOP, CORO2A, DSC1, MSX1, TFB1M, ZNF263, FOXRED2, MRPL54, SPATS2, RERG, AKR7A2, ZCCHC3, PDE2A, ST7, HIF3A, RFC5, FKBP1B, KIT, NCK2, IFRD2, VSIG4, STARD3, NUDT5, ZDHHC9, PEX14, CIDEA, UTP23, ZNF346, ZNF414, NEDD1, PPFIBP2, CYP4V2, FANCA, ZMYM3, ARHGAP30, GABARAPL2, TCF23, COMMD9, TMEM129, ANGPTL4, MTCH1, CDKN1A, GFOD2, ZNF391, MRTO4, BUD23, RBMS3, RBPMS2, FRMD4A, H1-3, ETV1, FAM120B, UBR3, CARD10, RBM19, ATG14, KCNJ10, SMIM10, NBEAL1, MTMR4, GNS, C1orf167, MBOAT7, PIP4K2A, ZNF526, SORBS2, PPDPF, SLC48A1, EFNA3, PSENEN, CDK16, C1QTNF6, RNF122, PGK1, NGFR, PIM1, DDX23, LASP1, SNF8, DLG3, SNX11, VPS26C, SRSF1, TPM3, FAHD2A, TMEM43, UBR7, RFNG, FAM184B, IL12RB2, ERLIN1, APOO, GGT5, BACC1, PRELP, SUGP2, MIA3, GABRA5, TCTN1, SMS, DPYSL5, PSAP, EYA2, SHC1, PHYHD1, STN1, KRT86, PLIN5, DIRAS2, PHF20, WDR90, ZNF341, CHP1, ERLIN2, CBX6, MRS2, YOD1, LYSMD3, PGAM1, ACTN1, OLFML1, BLCAP, YES1, LPCAT2, STING1, PCDHGA8, PRRG4, SPN, PTPA, LZTR1, MSN, PCBP4, RNF216, CSTF2, CTDSP1, SLC25A12, GOLGA5, HAND1, ZNF621, TMEM139, GABBR1, CA13, MPV17L, SLC25A14, IRAK1, DNAJC11, NRSN2, PI15, ASB5, DONSON, OTUB2, BET1L, IL1RAP, UBE2A, MRPL36, VHL, PLEKHA2, SCARB1, POPDC2, BCAT2, RAPGEFL1, DLX3, SF1, STX18, HPCAL4, CIAO3, CAMK2N2, NAT1, ITCH, BFAR, TRIP6, VIPR2, MRPL49, URGCP, TIMM9, TRMT5, CCDC17, POLL, EME1, IRF1, MRAP2, GALNT1, INTS3, BLOC1S5, TRAF7, PMM1, ABHD6, DUS4L, CPNE7, BANF1, CA8, ZSWIM7, CSNK1G1, CDIP1, FRMD4B, PI16, FXYD7, TTC3, RAVER1, CXCL3, LRRC47, TMEM150A, HMGA1, HEXD, CAMK2A, SNX10, TSEN15, HMBS, SLC71A1, SF3B1, TRIM47, DRG1, FBN2, SP140L, JAM3, CD14, QRSL1, NDE1, NSUN6, LYPLA1, FETUB, RANGAP1, ATP6V0C, SEMA4D, BRD3, PRDM6, SHMT1, FZD1, FASN, DNAL1, EPB41L3, MXRA8, TMEM184B, YEATS2, RXRB, PHC2, CHST2, STRA6, OR52B4, ANGEL1, SLC40A1, MYO5B, CTSB, FIZ1, ANKIB1, SH3GL1, ARHGAP35, FAM3A, CCDC102A, PLEKHG3, DOCK5, ROBO4, TENT4A, OBI1, SGCA, RAP1GAP, SP7, CLP1, FBXW4, SCGN, LIX1L, PI4K2A, LMCD1, MYL4, CCDC97, QPCTL, MFSD8, UBE2G2, CASP9, CASKIN2, EFNB1, PPP1R11, COL11A1, BPI, STOML2, MIEN1, TDG, GNA12, TMEM119, ARPIN, CCL21, BLK, AVIL, PRKD2, MRPL37, ATP6V0E2, CD274, ENSA, B4GALT7, STARD5, TSPAN5, IGF2BP2, GORASP2, RAP2C, RGS16, CLDN5, ADCY7, PARP11, HDGFL2, TPM2, PITPNB, ARSB, CASC3, FNBP1, CBR4, CKAP2L, GOLGA7B, CD3E, DCAF15, ELOVL3, CWC25, NLGN2, BNIP3, AMPD2, RAD9B, MKNK1, BTBD6, ZRANB1, AMMECR1L, F3, HACD4, UXT, CERS5, TRPS1, MIER2, EYA3, VWA2, NOP10, MOCS2, PEA15, BEND3, SNX1, IDH2, IQCC, WDR12, GGA3, ANKRD39, STX1A, GPR17, ANXA11, ERGIC1, P2RY14, TOMM40, SIRT6, MIMS1, HIRA, ARMC1, QSOX1, LAMC1, RAD51C, RHOB, BSG, DNAJC18, OSBP2, POLR3H, NECAB3, CELF3, PANK1, TMOD2, ELOF1, RPL21, GABARAP, SLC2A11, VOPP1, UNG, TANGO6, ZFAND4, NFKBIZ, COL9A3, RBFOX3, STRADA, EHD2, DCUN1D2, SLC25A51, C2CD3, CHD2, PLA2G15, GOLGA1, KLF5, SKAP2, DPPA4, PTTG1IP, ACTR1A, DBNDD1, FBXL16, PEX12, DDAH1, PAPSS1, XPNPEP1, RFX7, FAM234A, PEX5, VPS25, TYK2, BAZ1B, LSG1, DCP1A, ALS2CL, KDM3B, TLCD5, CCL24, SERPINB6, PARD6G, LGALS12, RANBP6, RAB3B, FCHO2, RIC3, PDK3, MALL, C1QTNF1, NSG2, B9D1, SLC6A15, TOMM34, AURKA, SELENON, MCAT, B4GALT1, UFD1, SLAMF1, ANKRD13A, COX4I2, PDE4DIP, SLC31A2, DDX10, NANOS3, PDE4B, BOD1, DSTYK, PDCD1, CCL22, CAPNS1, FBXL17, SIRAL2, FAM53C, BARD1, LTBP3, ERBB3, ST3GAL6, CARNS1, FSTL1, PLEKHG5, PCMTD1, OGFOD2, ARHGEF5, NDEL1, RIPK4, PRPF4, MDH1, SIRPA, SEMA4G, KIF23, MYOC, NUAK2, TBX6, MAPK14, TNFSF18, NUP88, FOSL2, PLCB3, SIX1, PRNP, MKNK2, MYL9, ABCG4, TMEM45A, LRRC49, MON1B, FUCA1, TTF2, PTPN11, C8orf33, SYT13, SLC10A1, TBC1D1, COQ9, GUCY2C, WHAMM, CUL7, AOAH, PLXNA2, SLC66A2, RDM1, RBM6, PPP6R3, IFNAR1, MAP3K14, BUB1, IL22RA1, DCTN2, ZFAND5, SFXN4, ARHGEF18, AFDN, RNF135, MTA3, MOCS1, MRPL51, PCDH12, TINF2, UBE3A, CHMP5, CRIPT, KCTD18, VPS36, SFRP2, GPI, ATP13A1, MAGOHB, RANBP2, KCNJ12, POLR2D, UCK1, CLRN3, AP2A1, CAPN11, CMC1, WASF2, SIT1, CACNB3, ORAI2, STX16, CNOT9, ARF1, DDX31, PDSS2, DHRS1, ZNF691, DNAJB2, PRRG2, PEX11B, CDC25B, SMARCA4, NCALD, IL36RN, SHF, GNG7, ELF1, ABCB8, TASP1, RBBP5, DRG2, BLVRA, SYNRG, DUSP19, MAPRE3, RASA3, ABHD17C, ABTB1, SIVA1, SNX16, SMAD4, SIRT7, CLDN12, ATP8B2, XBP1, SDHB, RFX2, EOGT, SGO1, DTWD1, COPS7B, DOK4, UBE2Z, BTD, OOEP, SNX9, NUDT8, TM4SF18, KCTD7, USP18, AP5Z1, MRTFB, TWSG1, TTC19, OAZ2, TPD52L2, ELAC1, TMEM25, SLC25A25, MYO1D, VSTM2L, MCRIP2, SCLT1, MSI1, BPIFA1, CIMAP1C, VPS26B, CNTRL, PARP12, PLIN1, DYNLRB1, POLD4, GGCX, RBM34, SPOCK2, PDK4, ANTXR2, YPEL5, EHD4, TECTB, ZFAND2A, THY1, NOD2, SLC25A42, ABCC5, AMIGO1, ZCCHC24, LYSMD1, VAT1, GNPDA1, SFXN3, PRKN, GLRX3, ZNF266, PACSIN1, DPH3, DDA1, SLC39A14, PPP2R5C, COL4A5, PTGDR, PREB, SH2D3C, RANBP10, GOLM2, ITFG2, FAM13A, PLA2G4B, SSR1, CEACAM19, LLGL2, NTN4, DENND5A, VPS9D1, TGM2, DAP, CAB39, TTC7B, ADAM19, BAMBI, PDS5B, ZNF655, RAMP3, TMIGD2, UNK, PXDC1, ST3GAL3, ARMC10, NOXA1, TEPSIN, TSPAN11, MYO9B, SLA, LRIG2, FAAH, MTMR3, KIF17, NHERF4, HNRNPUL1, TMEM198, SMAP2, RHBDD2, IKBKE, TBX18, HBP1, GCK, PRELID1, MAPK13, SIN3B, GPATCH3, CHAD, NFIL3, C1S, ANAPC13, FTSJ1, SOX10, MUL1, DCK, INHBA, ESRRA, PMP22, GPD2, CRISP3, EMX2, DYNC1LI1, DHRS11, SLC12A7, HTRA3, ZNF710, CFL1, SIPA1L1, CIITA, FGD1, LETMD1, CCDC124, SGCE, COXFA4L2, EIF4H, ADM, MXI1, TAF1C, PPP2R3A, POLDIP3, CHAC1, DHX40, ESM1, ANKRD65, SIK2, C16orf54, P2RY2, OCRL, OPA3, MMP15, DRAM2, ATG4B, TEX261, ADPGK, TSPYL4, PEX13, PDK2, ZAP70, TSPEAR, SNUPN, THAP8, TM9SF2, LEF1, ACVR1B, SRSF4, ALDH1A2, SLC43A3, ZNF500, INPP5D, ACER3, RAB8B, ETV5, MIF4GD, KLHL17, FIGNL2, MMP2, PCSK6, GIT2, TRAIP, VIPR1, KIF5B, YJU2B, KLHL7, NKG7, BCAS1, RILPL1, CYP4A11, CDIPT, ZFAND6, UMPS, EAPP, ACP3, FAM124B, CERS3, RNF14, SLC2A3, RB1, NNAT, MLST8, BIN3, IQCE, CYTH4, VCL, SUMF1, FOLH1, ZNF674, ARL3, GPX2, LPIN3, RAD1, CREB3L2, FNTB, ZNF784, KRI1, PRIMA1, VAV2, MTF1, CAVIN1, RHOU, CLDN19, EIF5, HLCS, STMN2, FAM131A, POMGNT2, KRT6A, DDX3X, ADD2, KCNMB4, SPRYD4, MYC, ATF7, C1QTNF3, MBLAC2, ATN1, TNIP1, IP6K2, FBXO22, ENHO, ERAP2, MAP6D1, SHB, HMOX1, CENPI, DLL4, CCDC137, SV2A, SNX25, ASAP1, NKRF, TCHP, NUP153, PPIL4, FSTL5, DNAJB5, VPS4A, DDIT4, MTURN, KHDRBS2, ECE1, USP30, DLX6, SMAD2, TCOF1, RGL1, CHST13, RNF115, FADD, ZDHHC16, TRAF1, CHMP4C, RAB40C, RAB26, H2AX, SLC25A20, LY6G5B, ZNF226, EIF2B5, ARHGAP1, USP39, YARS2, GPR84, NR4A2, NUMA1, SNAP25, AXIN2, CHCHD4, RCSD1, MAP2K2, CD8A, KRT80, TACR2, MTIF3, NAPG, MTFP1, TAX1BP3, PNRC2, TRAPPC9, AUP1, ADRA1A, GAST, MRPL1, TNS4, GMIP, PPP1R14C, TBC1D9B, NAP1L1, HDC, USP27X, NTN3, CCDC93, ALOX5AP, TMTC1, RAB15, IPO9, WTIP, VPS26A, PHACTR4, EIF4G2, CDYL, HOGA1, SYNE2, ABI3, PLK3, NIPSNAP2, CORO1C, TFEB, NFATC4, CCL3, PEX7, ABCD4, RGP1, TM4SF1, STX1B, PGS1, FBXL2, THBS1, CYP11B1, OSCP1, ENTREP1, NAGLU, CSNK2A2, SNAP23, CNDP2, SGK2, GNB3, SPARC, C22orf23, TTPAL, CPE, PNCK, ZGPAT, CDCA8, TJP2, CPNE2, MPP7, PGAP3, NCDN, PGRMC1, MFN2, AMACR, OGN, CFAP97, PEX19, TMEM184A, ARPP19, ZFAND3, MXD3, TEAD3, FUT5, MYOZ1, ANKLE2, DENND4B, WNT9A, WASL, RNF20, MCC, ENPP4, MX1, DNAJC16, FES, MX2, ARFRP1, SCAMP2, USP46, APOBEC2, SLC39A1, ENO2, CDH2, SASS6, TOLLIP, TGFB2, MAVS, SLC35A1, STAP1, NCKAP1L, DCUN1D4, CLCN7, AQP5, SLC52A1, SYP, MARVELD1, MED19, UBE2O, RPS11, CRK, COPG1, LZTS3, MASP2, VSTM1, FITM2, NOL6, UEVLD, KCTD5, SNAI1, SARS2, SLC29A2, RNF185, GDI2, TMEM37, MED9, TOR3A, LTBR, SLC75A1, KLF6, SLC16A12, ZNF362, KCNAB3, DNAJC24, F2R, PHKG1, OSBPL7, RABL6, UNC119, HSD17B12, FBXO44, SARM1, HK1, DAPK3, ZNF644, GALNT17, TAMALIN, AFMID, MAP2K1, CSGALNACT1, AARSD1, CTHRC1, MYOF, SMG5, LYST, KIF3B, GDE1, PFKL, TIPE2, COX10, AXIN1, TNFRSF10A, PLCL2, NOL12, MDFIC, TGFBR1, GMFB, MMADHC, MAPKAP1, SLC16A5, SAMD13, RAB29, REEP2, DTX4, DIAPH1, ARRDC2, TMEM161B, H2BC11, HTR2A, FBXW11, DSE, AP1S3, OSR1, SLC46A3, DAZAP2, CCDC183, PUDP, MLPH, RNF44, LRRC3, MTHFD2, TTYH2, DENND2B, RAB6A, MIEF1, GPRC5A, DAPP1, NCOR1, CTNND1, FBF1, SLC1A4, NPY, GPC1, ARVCF, STAMBP, ABHD11, FRMD8, TNFAIP1, NMNAT2, AP2A2, HEATR3, SUSD2, BCL2L1, TRARG1, ELAPOR2, SPATA21, SLC25A39, ADAT2, WDR36, SP1, GFER, PRELID2, RNF114, ZSCAN21, PHETA2, GATD1, FBXL22, CLEC14A, NDRG4, FASTK, ATP2A2, AGFG1, PPP2R5A, WDR18, EEF1A2, TMEM109, CCDC22, KRT73, HSD17B10, RABL2B, FBH1, CD200R1, BCL2L13, ARRDC4, SGSM2, F2RL2, FGR, B4GALT4, RO60, FBLIM1, ITGA5, HABP4, SRPK3, ZNF286A, ZNF384, ASIC1, EFR3A, NRIP3, S100A5, CSPP1, DPY19L1, FADS2, POGLUT3, TNRC6B, VDAC2, KIAA1143, FBXL20, HOXB4, HTT, TRAP1, GRPEL2, GALM, CCNG1, WEE1, NICN1, RNF4, DDIT4L, GRAMD1A, SLC18A2, CDK2AP1, UBQLN1, PDYN, CD79A, SERTAD4, CLIC3, ANXA9, G3BP2, SLC7A10, RBBP9, PPIL2, PIP5K1C, EFEMP2, EHMT1, ZC3H10, TOM1, SGSH, PPP2R2A, ALG10, HAUS5, PCTP, PLEKHH3, PRUNE1, SLC25A1, SLC35E3, JARID2, RNASET2, CALR, FNDC1, FDPS, NAV1, RABGGTA, CLIC5, SGTA, ERCC3, PPP1R8, AP1M1, CST7, GIPC1, TTLL4, PADI1, ACBD4, DNAJC27, IFITM10, EXTL2, FUT8, EPB41L5, TRIM11, LIN52, OPCML, DDX56, MPZL3, CDA, LRATD1, PIK3R2, CDC42SE1, NEK9, CCT3, ZMAT2, PSD, CD37, RHOF, CDS2, HSF4, UBE2L6, RELT, STAT3, NFE2L1, CDH23, PROSER2, PLEKHB2, IFI6, STOM, DCLRE1A, FAS, SPTBN1, SLC9A1, MTHFS, CDC42SE2, PLPBP, ZNF48, APLNR, PLXNB1, EDEM1, WDR43, RUBCNL, EXTL1, PEF1, HSF1, CNPY4, PAH, GUCA2A, EZH1, CHD1, ZNF713, CDCA7L, YTHDF3, PLP1, L3HYPDH, MGST2, DDX5, RAD21, KPNB1, RPS6KA3, NR2F2, PRAF2, ASB6, FARP1, LRRN4CL, NDOR1, RPS6KA4, INSIG1, BCL2L2, TSNAX, SLA2, KANK4, GPR37L1, JMJD7, SLC2A8, LNX2, BMP7, MAT1A, RAD9A, LPAR2, SLC45A4, SMAD5, CLRN1, CUEDC1, HTATIP2, CIRBP, HOXA3, OGDH, FKBP5, KRT75, CSAD, IL1RN, RRP12, USP22, SLC38A3, SPECC1L, MCM8, UBR5, B4GALNT4, AP1G1, PYCR1, GNB1, TEC, PTGDS, THBS3, IVD, TALDO1, NOP16, EFCAB6, RSAD1, DEXI, PARP9, TRIM32, PNPLA1, ADAM23, LRG1, SAP18, SLC46A1, LAMTOR4, UPK1A, RORC, C9orf50, PRSS53, PLEKHO2, CD300LB, CCNQ, OSTM1, UBOX5, PAK1, THNSL2, HOXD10, NQO2, ZC3H8, FOSB, DPP8, QRICH1, RTL8C, HINT3, CFTR, SLC25A44, METTL23, NUDCD3, ATXN7L3, PLSCR4, GUCY2D, STMN3, CD93, SNAPC1, GATAD2A, CABYR, MSR1, P3H1, RIN2, SMG9, MYBL2, SASH3, CABLES1, AGER, ARFGAP2, ELMO2, SEMA6D, LRRC10, ATXN7L3B, COPZ2, SCAMP5, TGFB1I1, MID1, CAPZA1, RALGAPB, ATXN1, GPSM1, GNG3, VPS52, RAB30, LZTS2, CSF1R, PYCR2, PINK1, CYB5R5, HPCAL1, TCAF2, EEPD1, ACTMAP, MLLT3, CDKN2B, TRANK1, DNAJB6, TMEM125, MPP2, CADM3, UBE2Q1, PNKD, ZNF189, MAGEE2, ATP6V0A1, RGS2, FAM177A1, KXD1, ANKRD49, MFGE8, WDR54, SHISA2, STMP1, THAP6, TMEM250, IGFBP4, OSBPL2, SGCG, SORL1, KCTD15, TGFBRAP1, GSG1L, MOCS3, GNAL, ESYT1, PAQR4, ZAR1, PCSK1, NSDHL, POFUT2, PFDN6, ULK1, TOM1L2, DLG5, EEF1AKMT3, CMTM4, PTPN12, ABT1, TMEM169, PCYOX1L, H1-4, DNAAF10, ZNF653, DPYD, DAGLB, AMPD3, ATP6V0D1, FUZ, TMEM231, ELF3, HPS1, DTNA, FMO2, GBA3, COPS8, CGN, POLR3A, PICK1, CDKN2AIP, ACVRL1, LOXL2, TMPRSS2, RELA, AK4, SOBP, DMTN, NCBP2, MARK1, CHCHD1, CHMP1A, STK38L, COX19, VPS35, GTF3C5, TFAP2A, UGT8, NXN, PHF2, PPP1R16B, AP3S2, CD2, YBX2, FERMT1, USP53, THRA, PIK3IP1, KLC4, GOLPH3, NVL, DGKH, GINS4, BZW1, CRABP2, C17orf75, AJAP1, NME7, THOC1, TGM3, C6orf89, GAS2L1, SMYD1, TM4SF4, TRIT1, TMEM278, PPIE, UNC13D, LSM14A, MAP3K3, CAPZB, STK36, SUPT7L, EHBP1L1, FRZB, NFS1, PIAS2, MOB3B, PANX2, UBTD1, NUDT11, SHARPIN, RAD51D, CHAF1A, RPUSD1, SLC16A3, GPANK1, PID1, SLC46A2, KCNC4, CFAP119, SPACDR, CMC2, APMAP, SPINK7, S100B, RPRD1B, DENND1B, MGRN1, IFFO1, CEND1, PBK, FGFR2, POLR1A, ITPRIP, PLPP7, DPYSL2, SLC10A3, SCARA5, EGLN3, PYGO2, SMARCE1, YWHAG, PHOSPHO1, KCTD20, ANKH, MRPS27, CIPC, SLC29A1, DTD1, GTF2A1, TSSC4, IL1B, ELK3, PIAS3, PPIH, SHROOM1, ZFYVE19, DGKE, MAPK8IP3, DEDD2, PNPLA6, GANAB, SERTAD3, TRAPPC6B, ARHGAP36, SGPL1, HES2, ZDHHC14, PC, PANK3, SIPA1L2, SLC38A10, ZNF181, AGGF1, TCP11L2, NECTIN4, ARHGDIA, FZR1, TBC1D20, MAN2A2, CAPN1, SLC7A6, SLC35G2, LHFPL2, ENOPH1, SNX20, HSD3B7, ESD, SLC25A32, H2BC1, SYAP1, MAN2B1, IGF2, CYBC1, DAPL1, STARD7, BTC, NTAQ1, ERO1A, POLG, TMEM214, CEACAM1, SNX15, POLD3, MAF1, E2F5, CCDC3, ATG9A, RAB5C, PPIP5K1, LRBA, SPTB, ERI3, BHMT, COLEC12, NHP2, TK1, CPXM2, FAM110A, RAB13, HDHD3, ADIPOR2, SAT2, CDNF, HADH, ETV4, RAB3GAP1, ATXN7L1, CARD6, ZDHHC3, SLC38A7, PAOX, RAB7B, SELENBP1, CAPN6, PSMC2, PRR5L, XRCC6, TULP3, PCOLCE2, PNPLA2, DUSP18, CRYBA4, MACO1, ADIG, PPP1R37, ABR, UTP15, HIP1R, CUX2, CD300LG, MTCH2, OR10A6, ST6GALNAC2, FLCN, PSMB11, FKBP14, PTBP1, PRICKLE1, SATB1, MAT2A, EIF4EBP1, MRAS, DYNAP, SLC1A5, TMEM94, MRPL28, NEK4, TARBP2, SCAMP4, GPAM, SERINC2, GJC2, H2BC21, JAG1, GFRA3, TMBIM1, ENO1, MFAP3, CYP4F2, NPC1, NOBOX, TRRAP, NOCT, PHACTR1, COL6A2, SNCB, RAB3D, FOXK2, PTMS, ALDH18A1, GJB2, MRM2, GPS1, NR1D1, RIN1, KCNN4, YKT6, GLYAT, EVI5L, CR2, PPFIA4, KCNMB1, GABPB2, RNF7, EHHADH, B3GNT5, REM1, SUPT4H1, SGCB, TBC1D8, EDF1, ATP6V1H, ERP27, CMBL, ELMO1, COX7A2L, LAMTOR3, SIGMAR1, SLC31A1, PWP2, MOB3A, C7, SSNA1, TTLL12, KYAT1, TMEM140, ADGRD1, SLC20A2, SLC19A3, PPP2R5B, TMX3, ACTG1, GBGT1, HMG20A, CORO6, JAK1, PLP2, HOXB3, MIOX, IFT54, STON1, ZCCHC17, ENDOV, PDGFB, ZBTB21, VAMP1, ECE2, FOXA3, GATA5, CSNK1D, WDR48, ASH1L, PNMA2, GHDC, TRIM2, TMEM14C, LIPE, PATZ1, RAB22A, REEP1, PSME3IP1, GYS1, PLEKHM2, ZBTB9, ZFYVE27, TAPBP, SLC1A1, CCKBR, CTNS, C2orf68, LDB3, AMMECR1, MAP2K4, NDN, GJB3, GNA15, CRHR2, PDGFA, LMBR1, LENG8, TMEM98, SHTN1, RAB35, COL23A1, SDSL, CLPS, PIGM, RELL2, SAMD4B, DUSP3, RIOX1, PSPC1, CEMIP2, SH3RF3, ULK3, PLAC9, G0S2, PKLR, SIDT2, RAB32, CREB3L3, DNAJC30, CIDEC, GPC4, KHDC4, CRYL1, HR, NKIRAS2, GALE, OCEL1, HOXA9, CDCA7, KLF11, COPS7A, ARL16, KLHDC3, ZNF174, AFAP1L2, TP53, RASGEF1B, CDC23, BCAM, FYN, ARHGEF4, NUDT16L1, PCNX3, SCAF1, SGK3, STK26, MED26, HSPB6, HERC2, RALB, RASEF, TMEM115, RAB10, DLGAP3, MEN1, H3-5, MCL1, TMED1, UBXN2A, ARL6, ISG20L2, PDCD4, CYB5R3, ST14, ANXA4, SNRNP40, SKA2, ARHGAP4, S1PR3, PUM1, NCF1, SPSB1, E2F4, SPTSSA, TIMM22, SF3A3, USB1, CHPF, METAP1, PAK6, PLEKHA6, RAB19, CDC7, CNEP1R1, SLC37A2, COL6A3, LAT, ALPL, PLEKHM1, ARMCX6, GAS7, UNC93B1, SLC12A4, STIM1, TUFT1, DDX6, PFDN1, OLFM1, KIF2C, FAM120C, GRINA, SPTBN5, MYADM, COG4, EPHB1, VMA22, SCG3, CDC40, GLUL, SIRPB1, MRPL34, SCFD2, BOD1L1, HACD3, CCDC85C, F13A1, SPATA7, PDLIM7, CAMK1G, TMEM8B, ATP2A3, GGT7, CXCL12, SERPINH1, CPEB3, PRDX1, PLIN2, HMGXB4, CHST15, RPS6KA5, HSD17B13, DKK3, TAF12, PDHA1, ELL3, PPCS, DPP6, SUV39H1, SPSB3, AQP2, MAP3K8, LRRC45, RASSF5, STX5, GRK5, WDR83OS, SH3GL2, MXD1, CDK2AP2, N4BP2L1, TCAF1, POMT2, HNRNPDL, RASD2, ABTB3, CD3D, RHCG, ANK3, EXOC5, DNM1, EPHB4, FASTKD3, MTA2, ALDH3A2, FGFR1, RCL1, EMCN, SLC5A8, ZNF416, TRMT10A, FOXP3, CTDNEP1, TAT, C14orf180, CLK3, ACADM, PRPF19, PNPO, GOLT1A, CYP2B6, HAS2, SERPINB2, SCPEP1, CALCOCO1, NAP1L5, NDRG3, IKBKG, DDX19A, MSRA, E2F6, AFF1, CTTN, GSTM1, NKIRAS1, FNDC5, PSMD9, KIAA0930, GTF3C1, PDPK1, TCP11, RAP2A, PLXNB2, SPATA2, CD1A, WDR83, BABAM2, NAA50, SV2B, HDAC7, APP, NKAPL, CD47, EPHX3, ARID5A, BAZ2A, MTFR1L, SYNDIG1, ADCY6, GYG2, NXF3, NEDD9, CHCHD6, F11R, DPYSL4, REXO4, RGS20, GDPD5, WDR45B, CREBBP, PRKACB, OXLD1, SCGB1C1, ELAVL4, GPM6B, OBSL1, SRSF10, RASSF1, ATP5MC2, TGM1, HMBOX1, POLR3GL, DOCK2, SLCO2B1, SLC22A5, PRR11, SLC39A10, LMTK2, PLCD4, ST6GAL1, E4F1, ELMOD2, SLC52A3, GTF2H3, ZACN, PGPEP1, SCRN1, PDRG1, KCTD17, GIMAP5, TCN2, CCDC32, KLHL33, LAPTM5, ATG13, TMEM38A, MAPKAPK3, CPSF4, SORBS3, COPZ1, PLA2G5, C4A, VILL, PHF11, CMTM7, PTGS2, PUSL1, TCF7, TSC22D2, TRAPPC2L, STX17, IMPA1, LMAN2L, GTF2IRD2, C12orf43, TOB2, NCAPH, GRK4, RABGEF1, ITGA8, CORO7, INTS9, PPIL1, TMEM266, PEMT, YIPF2, FAM168B, C2, NAALADL1, TMEM220, RADX, DNAJA3, ITGB7, SYT11, GUK1, EIF4EBP2, FBXL14, TRIM6, KLHL29, NKD1, KLHL27, TRAF5, SCYL3, KHNYN, TRAPPC12, CASTOR1, TRPM2, CCDC116, PTP4A3, COQ5, TMEM54, ACSS2, ST3GAL5, TRUB2, TMED9, ESS2, LRRC20, TRMT1L, ESPL1, ANGPTL2, RNPS1, RHOJ, CAV1, RFT1, DNAJB9, IL4R, PI4KB, SHISA5, GOLPH3L, TIMM44, SLC39A9, ABHD12, ZNF304, RASD1, TCFL5, RAP2B, TRIB1, CHKA, CX3CR1, HEPACAM, TRIM27, SLC9A9, NRDC, EPM2A, TMEM18, GPR85, CDV3, OTUD4, MTMR2, DNTTIP1, TMEM234, CRTC2, FKBP8, KCNH2, ZNF592, SLC7A4, IL6R, CMTR1, SLC15A4, C11orf91, SLC6A12, TNK2, TMEM216, RARA, ERG, TCIRG1, CCDC69

Column: 13059_2019_1786_MOESM5_ESM.xlsx-R7-targets-cluster1-Symbol
Genes (187): RNF5, RNF4, UNK, STAC, RAD18, NEIL2, BFAR, PDLIM2, KLF1, ZNF34, LMCD1, ZDHHC9, TP53, ZNRF2, RNF144B, DTX2, ZFX, ZNF592, PDLIM7, ZNF740, POLR3K, ERAP2, GATA4, RNF220, PRR3, CHURC1, RORB, FGD1, RNF185, FIZ1, ZNF891, RPH3A, ZFYVE27, TOP3A, NR5A1, UBR7, ZNF554, IARS1, QPCTL, ZDHHC14, ZC3H12A, LASP1, ZMAT5, RASA3, RARG, ZNF180, IKBKG, LIMD2, ZNF177, OR2S2, ESRRA, ZNF502, ZFP36, RABGEF1, SAMD13, TNP2, NR4A1, BLVRA, ECE1, KLF4, POLR3A, ZNF135, DPF1, MARCHF8, TRIM32, PRDM6, RNF145, CNOT4, TRIM6, ANPEP, TRAIP, RNF167, SIRT1, ZSCAN21, SLC39A14, ZNF226, TRIM52, MARCHF1, ZNF385A, OBI1, SCAF11, SLC39A13, SIRT6, ANKIB1, ARFGAP3, MARCHF7, CPSF4, SP2, BCL11A, MMP2, GATAD2A, DNAJC24, KLF15, ZC3H10, ZNF148, UBOX5, HNF4G, GTF2E1, SP7, PDXK, RARA, MGRN1, CDC42BPG, NR6A1, PEX12, ZFP2, USP22, ZSCAN12, RORC, RNF44, DTX1, YAF2, ZNF784, ADAM19, LRSAM1, DCT, LIMK2, USP20, TGFB1I1, MOB3A, APOBEC2, ZSCAN2, ZMYND19, ZNF674, SMAP2, SETMAR, ZNF527, CPQ, CNBP, SMYD1, MOB3C, RNPEP, ZNF263, OSR1, ZNF771, ADAM23, ECE2, LIMS2, VEZF1, ZNF688, BAZ2A, SUPT4H1, PCGF2, U2AF1L4, TRIM25, ZNF181, RANBP2, CRYZ, TRIM2, CHD3, TRIM11, DMRTA2, FGD3, ZNF668, ZDHHC3, OVOL1, ZNF512, RNF181, KDM4C, PLEKHF2, AGFG2, ZYX, VAV1, FHL3, PRKCG, PYGO2, EHMT1, RING1, SUV39H1, ZBTB7C, ZFAND3, ZBTB43, DTX3, ZGPAT, IKZF5, RNF11, FNTB, LAMA5, RBM22, CPE, RNF20, MARCHF2, MMP1, MYT1L, FBLIM1, RNF187, ASAP1
